Paper: PMC11980388
Source: Rummagene, which extracts columns of genes from supplementary tables. Genes are given as human symbols even where the study used another organism, and not in the table's order.

Column: mbio.03913-24-s0002.pdf-2-LIF
Genes (26): CXCL9, S100A12, HGF, CXCL8, CCL8, CD244, TNFSF12, CD274, TNFSF10, CXCL5, CCL2, CXCL6, VEGFA, CCL20, IL18, TNFRSF9, IL18R1, CCL11, IL22RA1, TGFB1, CCL13, CCL19, CSF1, CXCL11, CXCL10, IL10RB

Column: mbio.03913-24-s0004.xlsx-Sheet1-Unnamed_4
Genes (454): LTA4H, IFNG, ABCF1, EGFR, FOXO3, TPST1, PTPN11, SERPINA1, C4BPB, CCR5, CXCL3, F2, CCR1, BMP6, CXCL14, VPS45, RAPGEF1, SRC, VCAM1, LCK, ORM1, AOC3, IKBKB, PLA2G5, IL6ST, CACNA2D1, TYK2, SYK, S100A9, IL10RA, IL1RAP, GLMN, TNC, FOS, AREG, HAVCR2, ALOX5, PTN, CCL18, BMP10, CYP4F11, NUP85, PIK3R1, HDAC9, TGM2, CLU, NFX1, CXCR4, CCL11, VEGFA, HCK, AXL, SOS1, TAB2, LAMB2, RAC1, MAPK1, RETN, CD180, SIVA1, BIRC5, IL1R2, PTPN6, TNFRSF1B, CCL24, VEGFB, NRG1, PRKCD, AIMP1, IL1R1, CDO1, TOLLIP, HRAS, TRAF3IP2, SCGB3A1, S100A12, IL15RA, LIF, IFNGR2, CCL21, TLR1, PYCARD, ACKR4, C1QC, KNG1, IPO8, COL1A1, IL1B, IL22RA1, IFNA16, JAK1, IL1RAPL2, MAP2K7, CMTM2, CFHR1, FPR1, FASLG, DNAJC8, STAT1, IRAK2, IL17RA, IGFBP4, GUK1, PRKACA, CD55, CXCL10, IRS2, THBS1, MAP3K7, MAP2K4, PLCB3, ERBIN, IL12RB1, SIGLEC1, HMOX1, AKT1, CCL2, YWHAB, C9, ALOX5AP, CMTM4, NFKBIA, LRP8, TBXAS1, IL18, PIK3CD, CMTM3, CD46, KITLG, ERBB2, CCR7, CXCL9, MAP3K2, IL7, SECTM1, FN1, COL3A1, C1QB, CCL20, CXCL13, CYBB, FES, MYC, CR1, IL4R, CFD, TNFSF14, TRAF3, C8A, CBL, TIRAP, AFAP1L2, CCL8, ZMYND15, TNFRSF14, ENPP3, CMTM6, HGF, CD40, AHSG, CHUK, STAB1, NCOA1, PTGIS, APOA4, NFE2L1, MEFV, MAP3K3, RELA, IL36R, UBE2N, SP1, TLR2, NOS2, IRF7, MAPKAPK2, B4GALT1, STAT5A, MAPK3, SPRED2, CCND1, MAP3K1, CASP1, IRAK3, CRKL, CASC3, ATRN, PRDX5, CCL5, RPS6, NFKB1, NCR3, MYD88, PTGS1, F8, IL33R, ORM2, CCL19, ABCB1, PLA2G4C, TSLP, NAMPT, CD69, GRB2, HSPD1, ZFP36, CALCA, IL1RN, GDF2, ADRB2, HBEGF, LY86, TNFRSF1A, BABAM2, CSF2RB, MAP2K2, CD80, LTB, CCL7, TNFRSF11B, ECSIT, RPS6KA1, BLNK, PTGS2, A2M, MAPK14, IRF3, MAPK9, SLPI, IFNGR1, AOAH, NFKBIB, TLR5, C7, AIF1, CFTR, ELF3, MAPK11, CRP, BMP1, ITGB2, TGFB2, MMP9, NFRKB, ANXA1, SELENBP1, S100B, LTBP4, MALT1, TNFAIP3, C6, TNFRSF9, LBP, IKBKG, PLA2G2D, ICAM1, CEBPB, PDGFB, TREM1, P2RX7, FABP4, PPARG, CCL13, IL27RA, FLNA, LILRB1, MAP2K1, F2R, NR3C1, TREM2, LAMB1, PTEN, CCL16, IL7R, BTK, GAL, IRS1, IL10, COL1A2, NFAM1, LEPR, IL18R1, PDE4D, IFNAR1, EP300, GPI, MASP1, RIPK2, NLK, CHST4, PRKCA, C8B, NOX4, C8G, MAP2K6, DOK2, IFNA2, CYP26B1, NDST1, IL12RB2, TP53, PRTN3, CMKLR1, CD274, IL33, BCL6, EREG, CD163, PARP4, CDKN1B, TRPV1, C5, MBL2, REL, CTLA4, BCL2, LAMA5, PPIA, CD74, ATF2, CSF1, JUNB, NMI, ZAP70, LAMC2, ADRB1, TAB1, CEBPD, GAB1, RAF1, APOE, PDE4B, FOXP3, IL3RA, ADGRE5, TXLNA, PRKCZ, IL6R, AGT, SOD1, SPRED1, CXCR6, PLCG1, TYMP, IL17RB, MGLL, PLP2, KRAS, IRAK4, ITGB1, FYN, PLCD1, BMP2, IL27, PLCB2, APOA1, SDCBP, SHC1, IL15, CCRL2, HDAC4, ELK1, CD86, TF, BCL2A1, IRAK1, TRAF6, TLR3, TGFB1, PDE4A, JAK3, ICOS, GDF11, LTBR, ANXA3, GRN, CXCL2, KLRG1, DUOX2, APOL2, PTK2B, SIGIRR, MDK, SOCS2, STAT3, CXCL6, FAM3B, LYN, TNFSF13B, CCL28, CLCF1, VAV1, IFIH1, CD4, LAMC1, MAPK8, EPHX2, INHBA, TNFSF8, PIK3CA, APCS, CDK9, PELI2, F3, YWHAZ, CD44, VEGFC, C3, UBE2D2, LTC4S, C3AR1, CDKN1A, GAB2, CISH, STAT5B, GSK3B, CXCL11, TNFSF10, TAB3, CDK5, CREBBP, PELI1, C1S, BCL10, CD40LG, GDF15, SPN, ZNF675, KRT7, HDAC1, INHBB, PLA2G7, C4BPA, PIK3CG, CFHR5, IL2RB, SAAL1, STAT6, SLC7A5, FPR2, CXCR2, IL18BP, TIMP1, IL12A, SH2B2, CXCL8, YWHAQ, IFNK, JAK2, EBI3, PRDM1, GPX4, IK, SERPING1
